Paper: PMC3238853
Gene lists read by software from the paper's tables and supplementary files (Rummagene). Names were converted to human gene symbols, whatever the organism studied; row order is not kept.

Column: e-67-o3185.pdf-0-Unnamed_0
Genes (13): SUPT20H, RLN2, C12orf57, C2, C6, HSPB8, H1-0, HMX1, C7, C9, C4A, C3, HM13
